Paper: PMC13670359
Gene lists read by software from the paper's tables and supplementary files (Rummagene). Names were converted to human gene symbols, whatever the organism studied; row order is not kept.

Column: biolopen-15-062486-s1.pdf-0-Gene
Genes (7): DPPA3, ESRRB, LIN28A, NANOG, POU5F1, SALL4, SOX2

Column: biolopen-15-062486-Dataset1.xlsx-Fibrocyte_Upstream_TF-Gene_name
Genes (774): AATF, ABT1, ACAP3, ACTN1, ACTN4, AFF1, AFF3, AGAP3, AHDC1, AHRR, AIP, AJUBA, AKNA, ALX3, ALYREF, ANKFY1, ANKIB1, ANKLE2, ANKRD1, ANKRD2, ANKRD22, ANKRD26, ANKRD33, ANKRD45, ANKRD52, ANKRD6, ANKRD61, ANKS3, APBB1, ARGLU1, ARHGAP35, ARID1A, ARID3A, ARID3B, ARID4A, ARID4B, ARID5A, ARID5B, ARL2BP, ARNT2, ARRB1, ASB11, ASB6, ASH2L, ASXL1, ATF3, ATF4, ATF5, ATF7IP, ATOH8, BACH1, BARX1, BASP1, BATF, BATF2, BATF3, BCL11B, BCL3, BCL6, BEND6, BHLHE40, BHLHE41, BLZF1, BPTF, BRD1, BRD8, BRF1, BRPF1, BTAF1, BTG1, BUD31, C1D, CAND1, CAND2, CARHSP1, CASKIN1, CASP8AP2, CAVIN1, CBFA2T3, CBX1, CBX4, CCDC62, CCND1, CCNE1, CCNT1, CCNT2, CDKN2C, CDKN2D, CEBPA, CEBPB, CEBPD, CEBPE, CEBPG, CERS2, CERS6, CIITA, CITED2, CITED4, CLIP2, CNTRL, COPS5, CREB1, CREB3L1, CREB5, CREBBP, CREBL2, CREBRF, CREBZF, CREG1, CREM, CRLF3, CRTC1, CSRNP1, CSRNP2, CTNNB1, CXXC1, CYLD, CYS1, DACH1, DBP, DCAF6, DDB2, DDIT3, DDX20, DDX54, DEAF1, DEPDC1, DLX1, DLX2, DMRT2, DNAJB6, DNAJC2, DRAP1, E2F1, E2F5, E2F6, E2F8, EBF1, EBF3, ECD, EGR1, EGR2, EGR3, ELF1, ELF4, ELK3, ELL, ELL3, ELOA, ELOC, EMX2, EN1, EN2, EP300, EPAS1, ERCC8, ETS1, ETS2, ETV1, ETV2, ETV3, ETV4, ETV5, ETV6, EZH2, FBXO15, FEM1C, FHL2, FLI1, FOS, FOSB, FOSL1, FOSL2, FOXA3, FOXC1, FOXC2, FOXD2, FOXE3, FOXF1, FOXJ3, FOXM1, FOXN2, FOXO1, FOXO3, FOXO4, FOXP1, FOXP2, FOXP4, FOXS1, GABPB2, GATA2, GCFC2, GLI1, GLI2, GLI3, GLIS1, GLIS2, GLIS3, GLMP, GMEB1, GON4L, GPS2, GSC2, GTF2A2, GTF2E2, GTF2H3, GTF2IRD1, GTF3C4, GTF3C6, HAND2, HCFC2, HDAC2, HDAC6, HDAC7, HDAC8, HES1, HESX1, HEY2, HEYL, HHEX, HIC1, HIC2, HIF1A, HIVEP1, HIVEP3, HLX, HMBOX1, HMG20B, HMGA1, HMGB2, HMGN5, HOMEZ, HOXA10, HOXA11, HOXA13, HOXA3, HOXA5, HOXA7, HOXA9, HOXB2, HOXB3, HOXB4, HOXB5, HOXB6, HOXB7, HOXB8, HOXB9, HOXC10, HOXC11, HOXC13, HOXC4, HOXC5, HOXC6, HOXC8, HOXC9, HOXD3, HOXD8, HOXD9, HR, HSF1, HSF4, HTT, ID1, ID2, ID3, ID4, IFI16, IKZF1, IKZF2, ILF2, ING2, ING4, INVS, IRF1, IRF2, IRF2BP2, IRF5, IRF7, IRF8, IRF9, IRX1, IRX2, IRX3, IRX5, ISL2, JADE1, JARID2, JAZF1, JDP2, JMY, JUN, JUNB, KANK2, KCTD1, KDM3A, KLF11, KLF12, KLF13, KLF15, KLF2, KLF4, KLF6, KLF7, KMT2B, KMT2C, KMT2D, LBH, LCOR, LCORL, LDB1, LIMD1, LITAF, LMCD1, LMO2, LMO4, LPXN, LRCH4, LSR, LYL1, MAF, MAFB, MAFG, MAGED1, MAML2, MAML3, MAMSTR, MAZ, MBD1, MBD2, MDM4, MECOM, MECP2, MED12, MED15, MED16, MED17, MED24, MED27, MED30, MEF2C, MEIS1, MEIS2, MEIS3, MEOX2, MGA, MIDEAS, MITF, MKX, MLLT10, MLX, MLXIP, MNT, MRTFB, MSC, MSX1, MSX2, MTA3, MTERF2, MTF1, MTF2, MTPN, MXD1, MXD3, MXI1, MYBBP1A, MYBL1, MYBL2, MYC, MYCBP, MYCL, MZF1, NAA15, NAB1, NAB2, NACA, NACC2, NCOA1, NCOA2, NCOA4, NDN, NFAT5, NFATC1, NFATC4, NFE2L2, NFE2L3, NFIA, NFIB, NFIC, NFIL3, NFIX, NFKB1, NFKB2, NFKBIA, NFKBIB, NFKBID, NFKBIE, NFKBIL1, NFKBIZ, NFXL1, NFYA, NFYB, NHLH1, NKX2-2, NLRC5, NOC2L, NOCT, NOLC1, NOSTRIN, NOTCH1, NOTCH3, NOTCH4, NPM1, NRF1, NRIP1, NSD3, NUCKS1, NUPR1, OSR1, OSR2, PAWR, PAX2, PAX3, PAX6, PAX8, PBX1, PBX2, PBX4, PBXIP1, PCGF6, PDLIM1, PER1, PFDN5, PHB2, PHC1, PHC3, PHF1, PHF12, PHF20, PHOX2A, PIAS1, PIAS2, PIAS3, PITX1, PITX2, PKNOX2, PLAGL1, PML, POLD3, POLR1H, POLR3D, POLR3K, POU2F1, POU2F2, POU6F1, PPARGC1B, PPP1R13L, PPRC1, PRDM1, PRDM10, PRDM15, PRDM16, PRDM2, PRDM5, PRDM6, PRDM8, PRRX1, PRRX2, PSMC3IP, PSMD10, PSMG4, PTGES2, PURA, PURB, QKI, RAI1, RAI14, RAI2, RB1, RBBP7, RBFOX2, RBL1, RBPJ, RBPMS, RCOR1, RCOR2, REL, RELA, RELB, RERE, REST, RFC1, RFX1, RFX5, RLF, RNF112, RNF2, RREB1, RUNX1, RUNX1T1, RUNX2, RUNX3, RUVBL1, RUVBL2, SAMD11, SAP30BP, SARNP, SATB1, SATB2, SBNO2, SCAI, SCMH1, SCML1, SEPTIN10, SERTAD2, SETBP1, SFMBT1, SFR1, SHOX2, SIRT1, SIX1, SIX5, SKIL, SKP1, SMAD1, SMAD3, SMAD4, SMAD6, SMAD9, SMARCA1, SMARCA2, SMARCA5, SMARCB1, SMARCD3, SMARCE1, SNAI2, SNAPC1, SNAPC4, SOHLH1, SOWAHC, SOX12, SOX13, SOX4, SP2, SP7, SPEN, SPI1, SPIC, SQSTM1, SRA1, SRCAP, SRF, SSBP2, SSBP3, SSRP1, ST18, STAT1, STAT2, STAT4, STAT5A, STAT5B, STRN3, SUB1, SUPT3H, SUPT5H, SUV39H2, TACC1, TADA2A, TAF13, TAF1B, TAF1C, TAF4, TAF4B, TAF6, TAF6L, TAF9, TARBP1, TARDBP, TBPL1, TBX15, TBX18, TBX20, TBX21, TBX3, TBX5, TCEA2, TCEA3, TCF12, TCF19, TCF7, TCF7L1, TCF7L2, TCFL5, TCOF1, TEAD1, TEAD2, TEAD3, TEAD4, TEFM, TFAP2A, TFB1M, TFDP2, TFEB, TFEC, TGFB1I1, TGIF1, THAP3, THOC1, TLE2, TLE4, TLE5, TLX1, TOX, TP53, TP53BP1, TP73, TRANK1, TRERF1, TRIM16, TRIP13, TRPS1, TSC22D1, TSC22D2, TSC22D4, TSG101, TSHZ1, TSHZ3, TUB, TULP1, TWIST1, TWIST2, UBN1, UBP1, URI1, USF1, USF2, USF3, UXT, VAV1, VAV2, VAX2, VDR, WBP2, WDR43, WDR77, WIZ, WTIP, WWC1, WWTR1, XPC, YAP1, YBX3, YWHAH, YY1, ZBED3, ZBED4, ZBTB1, ZBTB11, ZBTB12, ZBTB14, ZBTB2, ZBTB22, ZBTB25, ZBTB26, ZBTB34, ZBTB40, ZBTB42, ZBTB43, ZBTB46, ZBTB5, ZBTB8A, ZEB1, ZEB2, ZFHX3, ZFHX4, ZFP1, ZFP28, ZFP3, ZFP36, ZFP36L1, ZFP36L2, ZFP37, ZFP57, ZFP62, ZFP64, ZFPM1, ZFPM2, ZHX1, ZHX2, ZKSCAN1, ZKSCAN2, ZKSCAN4, ZKSCAN5, ZKSCAN7, ZKSCAN8, ZMIZ2, ZNF10, ZNF12, ZNF140, ZNF142, ZNF146, ZNF16, ZNF165, ZNF175, ZNF18, ZNF182, ZNF19, ZNF212, ZNF213, ZNF217, ZNF236, ZNF248, ZNF25, ZNF256, ZNF263, ZNF268, ZNF276, ZNF280C, ZNF283, ZNF292, ZNF300, ZNF304, ZNF34, ZNF341, ZNF354A, ZNF354C, ZNF382, ZNF395, ZNF415, ZNF432, ZNF436, ZNF444, ZNF454, ZNF467, ZNF469, ZNF507, ZNF516, ZNF521, ZNF532, ZNF536, ZNF557, ZNF569, ZNF584, ZNF593, ZNF609, ZNF621, ZNF623, ZNF639, ZNF653, ZNF655, ZNF660, ZNF664, ZNF668, ZNF672, ZNF684, ZNF687, ZNF689, ZNF691, ZNF70, ZNF710, ZNF711, ZNF713, ZNF74, ZNF740, ZNF75A, ZNF76, ZNF786, ZNF81, ZNFX1, ZSCAN12, ZSCAN2, ZSCAN26, ZSCAN31, ZZEF1, ZZZ3

Column: biolopen-15-062486-Dataset1.xlsx-Fibrocyte_Upstream_Receptors-Gene_name
Genes (39): AHR, AMFR, AR, C5AR1, CD14, CD274, CD36, CLEC12A, CLEC7A, CSF2RB, FAS, FCER1G, FCER2, GPBAR1, GPR141, HMMR, IFNAR1, IFNAR2, IL10RA, IL17RA, ITGAM, ITGB1, LRP5, LY96, NPR3, NR2C2, OLR1, PTGFR, RARG, SELL, TLR2, TLR3, TLR4, TLR5, TLR6, TLR7, TLR8, TYROBP, UNC5B

Column: biolopen-15-062486-Dataset1.xlsx-Fibrocyte_gene_networks-Unnamed_1
Genes (409): ABCA10, ABCA9, ABCC5, ABHD5, ABHD6, ACOD1, ACP5, ACSL6, ACSS1, ADAP2, ADAT1, ADCK1, ADO, ADORA2B, AFG2B, AGO4, AHR, AIF1, ALPK3, AMPD3, ANG, AP4B1, ARAP2, ARG2, ARHGAP22, ARHGAP25, ARHGAP26, ARHGAP30, ARHGAP4, ARHGAP45, ARID3A, ARID5A, ARL11, ARRB2, ASB3, ASPA, ATG16L2, ATP2A3, ATP5F1E, BATF2, BAZ2B, BHLHE41, BIN2, BLM, BTK, C1QA, C1QB, C2, C3, C3AR1, C5AR1, C5AR2, CADM1, CARD6, CARD9, CATSPERG, CCL2, CCR1, CCR6, CD14, CD163, CD1D, CD36, CD40, CD53, CD55, CD68, CD82, CD83, CD84, CD86, CDC14A, CDK2, CENPA, CFB, CFP, CHEK2, CHI3L1, CHKA, CHPT1, CLCN3, CLEC12A, CLEC1A, CLEC4A, CMKLR1, CORO1A, CORO2A, CPM, CSF1R, CSF2RB, CXCL2, CXCL3, CXCL8, CYP27A1, CYRIA, CYTH4, CYTIP, DEF6, DEFB4A, DENND2D, DHX58, DMXL2, DOCK11, DOCK2, DOCK8, DOK2, DUSP16, DUSP6, E2F1, EDNRB, EEPD1, ELMO1, ENPP1, ENPP5, EPSTI1, ERN1, ERP27, EVI2B, EXOC6, EXOSC2, EXOSC6, FADS6, FAM111B, FAM241A, FAM78A, FANCA, FCER1G, FCN1, FEN1, FERMT3, FES, FGL2, FGR, FLVCR2, FMNL1, FOLR2, FRMD4B, FRY, FUT4, FYB1, GALNT6, GAS7, GATM, GCH1, GCNT1, GEN1, GGT5, GK5, GMFG, GNA15, GPATCH3, H6PD, HACD4, HAUS8, HCLS1, HELB, HIPK2, HMBOX1, HOMER3, HSD17B11, IFI44, IFI44L, IFI6, IFIH1, IGF1, IL10RA, IL1RN, IL2RG, IL6R, IMPA2, INO80D, INPP5D, IPMK, IQGAP2, IRAK3, IRF5, IRF7, ISG15, ITGAM, ITGB2, ITPK1, ITPRIPL1, JARID2, KDM7A, KIFC3, KLF13, KLF15, KLHL28, LAT2, LCORL, LCP1, LCP2, LGALS9, LPAR6, LPL, LRRC25, LRRC8B, LSP1, LY9, LYN, MAD2L2, MAFB, MAN1C1, MAOA, MAP3K14, MAP3K8, MARCKSL1, MBP, MCF2L, MDM4, MEF2C, MERTK, MFNG, MMP9, MOCOS, MPEG1, MRC1, MSANTD2, MSR1, MTARC2, MTSS1, MX1, MX2, MYO1F, NAIP, NAPB, NCF1, NCKAP1L, NDRG2, NDUFA12, NFKBIA, NFKBIB, NFKBIZ, NHSL3, NINJ1, NKG7, NLRC5, NOD1, NOD2, NPL, NRF1, NRROS, NUDT1, OAS2, OGG1, OTULINL, PAFAH2, PALB2, PDK4, PDPN, PDXP, PFKFB2, PHACTR1, PIGA, PIK3CB, PIK3CD, PIK3R5, PISD, PITPNC1, PKIB, PKMYT1, PLCB2, PLCG2, PLEK, PMF1, POLD3, PPARA, PPARGC1B, PPIF, PPM1D, PPP1R13B, PPP1R3E, PRAG1, PRDM10, PRKCH, PSMB8, PSMB9, PSTPIP1, PSTPIP2, PTAFR, PTER, PTGER4, PTK2B, PTPN18, PTPN6, PTPRC, PTPRE, PWWP2B, PXYLP1, PYCARD, RAB20, RAB38, RAC2, RALGAPA2, RAPH1, RASGEF1A, RASGEF1B, RASGRP4, RASSF2, RASSF5, RBM43, RBM47, RHOBTB2, RIN3, RNASE4, RNASE6, RNF157, RNF38, RNPC3, RPS6KA1, RSBN1, RTP4, RTTN, RUBCN, SAMSN1, SASS6, SCARF1, SCIN, SEMA4B, SEPSECS, SESN1, SH3BP1, SHFL, SLAMF7, SLC11A1, SLC12A6, SLC12A7, SLC15A3, SLC19A2, SLC22A23, SLC25A13, SLC35G1, SLC37A2, SLC43A2, SLC45A4, SLC46A1, SLC46A3, SLC6A12, SLC7A7, SLCO4A1, SMPD2, SMPDL3A, SNN, SNX10, SORD, SPI1, SPIRE2, SPOCK2, SRGN, SSH1, ST6GALNAC2, STAB1, STING1, STK32C, STXBP6, SUV39H1, SYK, TAF1C, TAP1, TASL, TBC1D2, TFEC, THEMIS2, TIPE2, TIPE3, TLE4, TLR1, TLR2, TLR4, TLR6, TLR7, TLR8, TMEM156, TMEM201, TNFAIP3, TNFRSF1B, TNFSF13, TNIP2, TONSL, TRAF1, TREX1, TRIM21, TRIM34, TRIM47, TRIM52, TRPV2, TYROBP, TYW2, VAV1, VAV3, VCAM1, VEGFD, VSIG4, VWF, WAS, WDFY4, XAF1, ZBP1, ZBTB14, ZC3H12A, ZC3H12C, ZCCHC2, ZFAND2A, ZNF217, ZNF341, ZNF526, ZNF710, ZNF75A, ZNRF2

Column: biolopen-15-062486-Dataset2.xlsx-FbC_factor_-_genes_regulated-Dexamethasone
Genes (660): A4GALT, AACS, ABCA1, ABCB1, ABCC3, ACACA, ACKR3, ACOD1, ACOT7, ACP5, ACSL4, ACTA2, ACTG1, ACTG2, ACTN3, ADAM12, ADAMTS1, ADGRE3, ADM, ADORA3, ADRB2, AEBP1, AHI1, AHR, AIF1, AKAP12, AKR1C3, ALAS1, ALCAM, ALDH18A1, ALDH1A1, ALDH2, ALOX15, AMPD3, ANK2, ANKRD1, ANPEP, APOE, AREG, ARHGAP17, ARHGAP23, ARHGAP24, ARHGAP25, ARHGEF19, ARL4C, ARRB1, ARRB2, ASF1B, ASNS, ATF3, ATP10B, ATP13A3, AURKA, B3GNT5, BATF, BCAR1, BCL2, BCL2A1, BCL2L11, BCL2L2, BCL3, BCR, BEST1, BEX3, BIRC5, BMAL1, BRCA1, BRCA2, BRIP1, BTG1, BZW2, C1QB, C3, C3AR1, CALD1, CARD6, CARD9, CARS1, CASP9, CAV2, CCL2, CCL22, CCL4, CCN1, CCN2, CCN3, CCNA2, CCND1, CCND2, CCND3, CCNE1, CCNE2, CCNG2, CCR1, CCR2, CCT2, CD274, CD36, CD38, CD3E, CD40, CD48, CD59, CD74, CD83, CD86, CDC25A, CDC42EP3, CDCA7L, CDH1, CDH11, CDH2, CDK5, CDKN2A, CDKN2C, CEBPA, CFB, CFD, CHAD, CHAF1A, CHEK1, CHI3L1, CLEC4D, CLEC4E, CLEC5A, CLEC7A, CLIC1, CLIC4, CMKLR1, CNN3, COL15A1, COL1A1, COL1A2, COL27A1, COL3A1, COL4A1, COL4A2, COL5A1, COL6A1, COL6A2, CORO2A, COX7A1, CP, CPT1B, CR2, CRABP2, CREG1, CRISPLD2, CRLF2, CRYAB, CSF1, CSF1R, CSF2RB, CTNNAL1, CTSC, CTSD, CTSL, CXADR, CXCL10, CXCL12, CXCL8, CXCL9, CXCR2, CXCR4, CYBB, CYCS, CYP1A1, CYP1B1, CYP27A1, CYP27B1, CYP2J2, CYP2S1, CYSLTR2, DAPK1, DAPK3, DAPP1, DCN, DDAH2, DECR1, DENND2B, DEPP1, DGKG, DHFR, DHRS7, DPYD, DPYSL3, DSE, DST, DTYMK, DUSP1, DUSP10, DUSP4, DUT, E2F8, EBF1, ECT2, EDA, EDNRB, EGR3, EHHADH, EIF4EBP1, ELOVL6, ENO2, ENPP1, ENTPD1, EPAS1, EPS8, ERLIN1, ERRFI1, EXT1, EZR, F3, F5, FABP3, FABP5, FASN, FBLN2, FBXO32, FCAR, FDX1, FEN1, FEZ1, FGD4, FGF2, FGF7, FGL2, FHL2, FILIP1L, FKBP4, FKBP5, FLNB, FLRT2, FN1, FOS, FOSL1, FOXO1, FRAT1, FSCN1, FST, FSTL1, FTH1, FURIN, FYN, GAB1, GAL, GCAT, GDF15, GEM, GFOD1, GFOD2, GGCT, GGT1, GJA1, GK, GLIPR1, GNB5, GNG10, GNG11, GNGT2, GPR141, GPR153, GPR171, GPR183, GPR34, GPR65, GPR84, GPX1, GPX7, GSDMD, GSTP1, GZMA, HAVCR2, HBEGF, HELLS, HERC6, HES1, HES2, HGF, HILPDA, HLA-DMA, HLA-DMB, HLA-DOB, HLA-DQA1, HLA-DQB1, HLA-DRA, HMGB1, HMMR, HSPA6, ID1, IDO1, IFI6, IFIT1, IFNAR2, IFNGR1, IGFALS, IGFBP4, IGFBP6, IL10, IL10RA, IL17RC, IL18BP, IL18R1, IL1B, IL1R1, IL1RAP, IL1RN, IL33R, IL36R, IL6R, IL6ST, IL7R, ILF2, IRAK3, IRF2BP2, IRF5, IRF8, IRS1, ISG15, ISOC1, ITGA1, ITGA4, ITGA5, ITGAV, ITGB1, ITGB4, ITGB5, ITGB6, ITPR1, ITPRIP, JAG1, KIF14, KIF4A, KIFC1, KLF4, KLF9, KLHL24, KLK1, KNL1, KPNA2, LAIR1, LAMA4, LAMB1, LAMB2, LAMC1, LAMP3, LAP3, LAPTM5, LGALS1, LIMK2, LIPE, LITAF, LMO4, LOX, LPIN2, LPXN, LRP8, LRR1, LRRC8A, LSP1, LST1, LTBP2, LTBP4, LY75, LYN, LYSMD2, LYVE1, MAN1C1, MAOA, MAP2, MAP3K5, MARCHF3, MARCKS, MCM2, MCM4, MCM5, MCM7, ME1, MEF2A, MFGE8, MGAM, MGST1, MIA, MMP1, MMP12, MMP14, MMP19, MMP2, MMP28, MMP3, MMP9, MPEG1, MTHFD1, MYB, MYC, MYO10, NAIP, NCAM1, NCAPH, NECTIN2, NECTIN3, NEDD9, NFE2L2, NFKBIA, NHLH1, NIBAN1, NKRF, NLRC4, NLRP3, NMB, NMNAT2, NOD1, NOS2, NOTCH1, NOTCH3, NPM1, NPM3, NQO1, NR1H3, NR4A1, NR4A3, NRIP1, NTN4, NUB1, NUCB2, NUF2, NYX, ODC1, OLFML2B, OLR1, OSBPL1A, OSM, P2RX7, P2RY2, P4HA2, PADI2, PATZ1, PC, PCNA, PDCD1, PDCD4, PDE4B, PDE4D, PDGFA, PDGFRA, PDGFRB, PDK1, PER1, PER2, PFAS, PFKFB4, PFKP, PGD, PGLYRP2, PHLDA1, PIK3AP1, PILRA, PLA2G10, PLAAT3, PLAT, PLAU, PLAUR, PLB1, PLCB4, PLD4, PLK2, PLSCR4, PMP22, PNPLA2, POLE2, POU3F1, PPA1, PPARD, PPBP, PRELP, PRKAG2, PRKAR2B, PRKCQ, PSD4, PTAFR, PTGDS, PTGER2, PTGER4, PTGFRN, PTN, PTPN22, PTX3, QSOX1, RACGAP1, RAD50, RAD51, RARG, RBL2, RBP4, RCAN1, RECK, RELB, RETN, RFC3, RFC4, RGCC, RGMB, RGS1, RGS10, RGS2, RHOU, RNASEL, RNF128, RNF43, ROCK2, RPS6KA2, RPS6KA5, RSAD2, RUNX2, RUNX3, S100A10, S100A9, S1PR1, SAA1, SAMHD1, SAMSN1, SAT1, SCD, SCMH1, SDHAF3, SDS, SDSL, SEC61A1, SELL, SEMA4A, SEPTIN4, SERPINB2, SERPINE1, SERPINE2, SERPINF1, SERPING1, SGK1, SGSH, SH3TC1, SHB, SIGLEC14, SIGLEC8, SIRPA, SKA3, SLA, SLC13A3, SLC25A22, SLC25A33, SLC26A2, SLC2A1, SLC2A3, SLC2A5, SLC2A8, SLC43A1, SLC44A2, SLC46A3, SLC4A7, SLC7A6, SLC8A1, SLC9A3, SLCO2A1, SLCO2B1, SMAD3, SMPDL3A, SMPDL3B, SMS, SNAI1, SNAI2, SOAT1, SOCS1, SOCS2, SORT1, SPARC, SPHK1, SPOCK2, SPP1, SPRY1, SPTBN1, SQSTM1, SRC, SRM, SSRP1, ST3GAL5, STAT2, STIL, STK17A, SULF2, SYNC, TAGAP, TAGLN, TBXA2R, TBXAS1, TCIM, TCIRG1, TFAP4, TFPI2, TFRC, TGFA, TGFB3, TGFBI, TGFBR1, TGFBR3, TGM2, THBD, THBS2, TIMP1, TIMP3, TIMP4, TJP1, TJP3, TK1, TLE5, TLR5, TLR6, TLR8, TMEM140, TMIGD3, TNC, TNF, TNFAIP2, TNFAIP6, TNFRSF10A, TNFRSF18, TNFRSF21, TNFSF13, TNFSF13B, TNFSF14, TNFSF9, TNS1, TNS2, TOP2A, TPM1, TPM2, TRAF1, TRIM31, TRPM2, TRPS1, TSPAN33, TWF1, TXLNB, TYMS, UBE2C, UCP2, USP13, USP18, VARS1, VCAN, VCL, VEGFA, VIM, VNN1, VSTM2L, WIPF1, XYLB, ZBTB16, ZBTB20, ZFP1, ZFP36L1, ZFPM1, ZNF467, ZNF704

Column: biolopen-15-062486-Dataset2.xlsx-FbC_factor_-_genes_regulated-WNT1
Genes (45): ACTA2, APCDD1, BIRC5, CCDC80, CCNB1, CCND1, CCND2, CCND3, CDH1, CDKN2A, CEBPA, COL3A1, DDX25, DHFR, EIF4EBP1, EIF4G1, EIF5A, ENPP2, ETV4, FASN, FN1, FOS, HES1, MMP3, MYC, NCK1, NOTCH3, PDCD4, PLAT, RARG, RBL2, RHOU, RNASE1, RUNX2, SEMA3C, SERPINE1, SERPINE2, SNAI1, SPP1, TCF7, TGFBR1, TJP1, TNFSF9, TREM2, TWIST1

Column: biolopen-15-062486-Dataset2.xlsx-FbC_factor_-_genes_regulated-TGFB1
Genes (602): ABCA1, ABCD1, ABCE1, ABCG1, ABCG2, ABL1, ABLIM3, ACACA, ACP5, ACSL6, ACSM3, ACTA2, ACTG2, ACTN1, ADAM12, ADAM19, ADAMTS6, ADK, ADM, ADRB2, AEBP1, AHR, AK1, AKT3, ALDH18A1, ALDH1A1, ALDH1A3, ALDH2, ALOX12, ALOX15, AMOTL2, ANKRD1, ANPEP, ANXA2, AOPEP, APOE, AQP9, AREG, ARHGAP24, ARHGAP27, ARHGEF19, ASGR2, ASNS, ASPM, ASS1, ATF3, ATP13A3, AURKA, AUTS2, BARD1, BCAT1, BCL2, BCL2L11, BCL3, BCL9, BCOR, BDH1, BID, BIN1, BIRC5, BMAL1, BMF, BNIP3L, BRCA1, BRCA2, BRIP1, BTG1, BUB1, BUB1B, C1QA, C1QB, C3, C3AR1, CADM1, CALD1, CAPG, CARS1, CASP9, CAV2, CBFA2T3, CCL2, CCN1, CCN2, CCN3, CCNA2, CCNB1, CCNB2, CCND1, CCND2, CCND3, CCNE1, CCNE2, CCNF, CCNG2, CCR1, CCR2, CCR5, CCR6, CCT2, CCT5, CCT6A, CD200R1, CD274, CD300A, CD36, CD4, CD40, CD59, CD68, CD72, CD74, CD83, CD86, CD9, CDC20, CDC25A, CDC25C, CDC42EP3, CDC42EP4, CDH1, CDH11, CDH2, CDHR1, CDK2AP1, CDKN2A, CDKN2C, CDKN3, CDT1, CEBPA, CELSR2, CEMIP, CENPE, CENPF, CFB, CFD, CFI, CHI3L1, CHST11, CHST3, CIITA, CKS1B, CKS2, CLDN1, CLIC4, CNN1, CNN3, COL12A1, COL1A1, COL1A2, COL3A1, COL4A1, COL4A2, COL5A1, COL6A1, COL6A2, COL6A3, COL8A1, CPT1B, CREB3L1, CRIP2, CSF1, CSF1R, CSPG4, CSRP1, CTPS1, CTSC, CTSD, CTSL, CTSS, CTTN, CXADR, CXCL12, CXCL13, CXCL8, CXCR2, CXCR4, CYBB, CYP17A1, CYP1A1, CYP27B1, DAAM1, DAB2, DAPK1, DBP, DCN, DDB2, DDR2, DDX21, DKC1, DKK3, DNAH2, DNAJB4, DOCK4, DOCK9, DPYSL3, DUSP1, DUSP10, DUSP2, DUSP4, DUSP8, ECE1, EDNRB, EGR3, EHD1, EIF4EBP1, EIF5A2, ELOVL5, ELOVL6, EMILIN1, ENO2, ENO3, ENPP1, ENPP2, ENTPD1, EPHA2, ESM1, ESPL1, ESRP2, ETS1, EXT1, EZR, F2R, F3, F5, FABP5, FAM110B, FAM3C, FAM53B, FAS, FASN, FBL, FBLN2, FBN1, FCAR, FCER2, FERMT2, FGF2, FGF7, FGFR1, FILIP1L, FLNB, FLT1, FN1, FNBP1, FOS, FOSL1, FOXM1, FOXO1, FOXS1, FSCN1, FST, FTH1, FURIN, FXYD6, FYN, FZD1, FZD7, FZD8, GAL, GARS1, GAS7, GDF15, GDNF, GDPD5, GEM, GFPT2, GJA1, GLCE, GLDN, GMPR, GNB5, GPR146, GPRC5B, GREM1, GSDME, GZMA, HAPLN3, HAS2, HBEGF, HDGF, HES1, HGF, HHEX, HLA-DMA, HLA-DQA1, HLA-DQB1, HLA-DRA, HMGB1, HNMT, HOPX, HSF2BP, HSPG2, ID1, ID3, IDO1, IFI30, IGFBP4, IGFBP6, IL10, IL10RA, IL1B, IL1R1, IL1RN, IL23A, IL33R, IL36A, IL6R, IL6ST, INSIG1, IRAK3, IRF8, IRS1, ISG15, ITGA1, ITGA4, ITGA5, ITGAL, ITGAV, ITGB1, ITGB5, ITGB6, ITPR1, JAG1, JUP, KDELR2, KDELR3, KLF2, KLF4, KLF9, KRT10, L1CAM, LAMC1, LASP1, LCAT, LGALS9, LIMK2, LIPE, LITAF, LOX, LOXL1, LOXL2, LOXL3, LTA4H, LTBP1, LTBP2, LTBP3, LYVE1, MANF, MAOA, MAP1B, MAP3K1, MAP4, MAPK13, MCM2, MCM4, MCM7, ME1, MEF2A, MEFV, MET, MGAT5, MITF, MKI67, MMP1, MMP11, MMP12, MMP14, MMP2, MMP3, MMP9, MRC2, MXI1, MYB, MYBL1, MYBL2, MYC, MYL12B, MYO10, MYO1C, NCAM1, NCAPG, NCF1, NCF2, NEDD9, NEU3, NFAT5, NFATC2, NFE2L2, NFKBIA, NLRP3, NMNAT2, NOC3L, NOP58, NOS2, NOTCH1, NOTCH3, NPM1, NR1H3, NR2F1, NR4A1, NR4A3, NT5E, NUCB2, NUCLEOLIN, OLR1, ORC1, OSM, P2RY1, PA2G4, PATZ1, PBX1, PCNA, PCOLCE2, PDCD1, PDCD4, PDE4D, PDE7A, PDGFA, PDGFB, PDGFC, PDGFRA, PDGFRB, PDK1, PDLIM4, PDLIM5, PDLIM7, PDXK, PECAM1, PFKM, PFKP, PHGDH, PILRA, PIM3, PLAT, PLAU, PLAUR, PLCL1, PLK1, PLK2, PLS3, PLXNC1, PMEPA1, POLD1, POLE2, PPARD, PPP1R13B, PPT1, PRC1, PRDM1, PRICKLE1, PSPH, PTAFR, PTGDS, PTGER2, PTGER4, PTK2, PTX3, PXN, PYCARD, RACGAP1, RAD51, RAD51AP1, RAD51C, RARG, RASGRP1, RASGRP3, RBFOX2, RBL2, RECK, RETN, RFC4, RFLNB, RGCC, RHOB, RHOC, RHOU, RND1, ROCK2, RPA2, RPS6KA2, RRM2, RSAD2, RUNX1, RUNX2, RUNX3, S100A10, S100A5, S1PR1, SAE1, SAMHD1, SCD, SDC1, SDC2, SDC4, SEMA4A, SEMA7A, SERPINE1, SERPINE2, SERPINF1, SERPINH1, SFRP4, SGK1, SGSH, SKIL, SLA, SLC13A3, SLC16A3, SLC1A4, SLC23A2, SLC25A4, SLC2A1, SLC2A3, SLC39A14, SLC7A1, SMAD3, SMC2, SMC4, SMTN, SNAI1, SNAI2, SNTB2, SOCS1, SPARC, SPC25, SPEG, SPHK1, SPP1, SPRY1, SQSTM1, SRC, SRFBP1, SRM, SRR, SSRP1, ST3GAL5, STC2, STK17A, SYNCRIP, SYP, SYTL2, TACC2, TAGLN, TCF7, TFAP4, TFEB, TFRC, TGFA, TGFB1I1, TGFB3, TGFBI, TGFBR1, TGFBR3, TGIF1, TGM2, THBD, THBS2, TIMP1, TIMP3, TIPE2, TJP1, TJP2, TMEM17, TNC, TNF, TNFAIP6, TNFAIP8, TNFRSF10A, TNFRSF12A, TNFSF13B, TOP2A, TP73, TPM1, TPM2, TPM4, TRAF1, TRIM2, TRPC1, TTC28, TUBA1A, TUBB3, TUBB4B, TUFM, TWIST1, TXNDC5, TYMS, TYW3, UCK2, ULK1, VCAN, VCL, VEGFA, VIM, VLDLR, VWF, WFS1, WNT9A, WWTR1, XDH, XPNPEP2, XYLT1, YAP1, ZEB2

Column: biolopen-15-062486-Dataset2.xlsx-FbC_factor_-_genes_regulated-EGF
Genes (218): ABCA1, ABCG2, ACSL4, ACTN1, ADAMTS1, ADAMTS6, ADRB2, ADTRP, ALCAM, ALOX12, ALOX15, ANPEP, AREG, ASNS, ATF3, AURKA, AURKB, BCL2, BIRC5, BRCA1, BRIX1, CCL2, CCN1, CCN2, CCNB1, CCND1, CCND2, CCND3, CCNE1, CD274, CDC25C, CDC42EP1, CDH1, CDH11, CDH2, CDK5, CDKN2A, CEBPE, CKS2, COL1A1, COL1A2, COL3A1, COL4A2, COL5A1, CRABP2, CRACR2A, CREM, CSF1R, CSPG4, CTSD, CTSV, CXCL13, CXCL8, CXCR4, CYP1B1, CYP27B1, DCN, DOCK4, DUSP1, DUSP4, EFNB2, EGR3, EMP1, ENAH, EPAS1, EPHA2, ERRFI1, ESM1, ETS1, EZR, F3, FABP7, FASN, FGD4, FGF2, FGFR1, FHL2, FLT1, FN1, FOS, FOSL1, FOXM1, FST, FSTL1, GAL, GDF15, GEM, GFPT2, GGT5, GJA1, GSTA4, GSTP1, HAS2, HBEGF, HES1, HGF, ID1, IGFALS, IGFBP4, IL10, IL1B, IL1R1, IL23A, IL33R, IL7R, IRS1, ITGB1, ITGB6, ITGB8, KCNMA1, LAMB1, LIMK2, LOX, LTBP1, MAOA, MAP3K5, MAPK11, MET, MMP1, MMP12, MMP2, MMP3, MMP9, MYC, NCAM1, NCF1, NES, NEXN, NFE2L2, NLRP3, NOS2, NOTCH1, NR4A1, NR4A3, NRG1, NT5E, NUCLEOLIN, ODC1, OLFML2A, PBK, PCNA, PDCD4, PDE4D, PDGFRB, PECAM1, PER1, PFKFB1, PFKFB4, PFKM, PHLDA1, PLAT, PLAU, PLAUR, PLXDC1, POU2F2, PPARD, PTK2, PTX3, RGS2, RHOB, RPS6KA1, RRM1, RRM2, RUNX1, RUNX2, S100A10, S100A9, S1PR1, SACK1G, SCD, SCHIP1, SDC1, SERPINB2, SERPINE1, SESN3, SLC4A7, SMAD1, SMAD3, SNAI1, SNAI2, SNAP25, SPARC, SPHK1, SPP1, SPRY2, SPRY4, STC2, SYCP3, SYP, TAGLN, TFPI2, TGFA, TGFB3, TGIF1, TGM2, TIMP1, TIMP3, TJP1, TJP3, TM4SF5, TNC, TNFAIP1, TNFRSF12A, TNFRSF1B, TNXB, TRAF1, TUBB3, TUFM, TWIST1, TYK2, ULK1, VCAN, VCL, VEGFA, VIM, VWF, YAP1, YWHAH
